Paper: PMC5896562 (part 48 of 67)
Gene lists read by software from the paper's tables and supplementary files (Rummagene). Names were converted to human gene symbols, whatever the organism studied; row order is not kept.

Column: NIHMS882515-supplement-Supp_Table_4.xlsx-GSEA_Genesets_Analyzed-NDUFA8
Caption: to annotate differentially enriched biological pathways (Fig. 2b, c, Extended Data Fig. 4, and **Supplementary Table 4a–f**)
Genes (555): ABCC5, ABL2, ACAD8, ACAT1, ACER3, ACKR3, ACTN4, ACTR1B, ADIPOR1, ADORA2B, AKT3, ALDH5A1, ALDH9A1, ALG11, ALG2, ALG8, ALKBH5, AMPD3, ANG, ANGPTL4, ANKLE2, ANLN, ANXA1, ANXA5, AP1G2, AP2A2, APBB1, APMAP, APOBEC3B, ARHGAP1, ARHGAP21, ARHGAP5, ARHGDIB, ARID4A, ARMC7, ARPP19, ARRB1, ASAH1, ASPA, ATG13, ATIC, ATP6V0D1, ATP6V1C2, ATP7A, BAIAP2L1, BARD1, BAZ1A, BAZ2B, BCKDHA, BCKDHB, BCL10, BCL2, BCL6, BIK, BIRC5, BKGD, BNIP3L, BRPF3, BST2, BTBD10, BTG1, BTG3, C11orf58, C1R, CACNB1, CAMK2D, CAMKK2, CAP1, CAPG, CBX6, CCAR1, CCDC124, CCN1, CCT4, CD46, CD72, CDC37, CDC42SE1, CDCA7L, CDK1, CDK2, CDK7, CEBPG, CENPF, CENPH, CEP55, CETN2, CHEK1, CHORDC1, CHRDL1, CKAP5, CLMB, CLTCL1, CMAS, CNOT2, CNOT3, COBL, COBLL1, COL12A1, COL6A2, COPZ2, CPNE3, CPVL, CRABP1, CRB1, CREG1, CSNK1E, CSTF2T, CTCF, CTDSPL, CTIF, CTPS1, CTSC, CYREN, CYTH1, DBI, DCXR, DDHD2, DDOST, DDX42, DFFA, DGKZ, DHODH, DHX16, DIMT1, DIPK1B, DMC1, DNAJB5, DNAJC15, DPP3, DSG2, DST, DUS2, DUSP2, DUSP6, E2F1, E2F3, EAF2, ECHDC1, ECI1, EHMT2, EIF2AK1, EIF3G, EIF4EBP1, ELOB, ELOVL6, EML2, ENDOD1, EPHB3, EPN1, EPS15L1, ERC1, ERCC3, ERCC6L, ETHE1, ETV5, EXO5, FABP7, FAM234B, FANCL, FARSB, FBP1, FBXL14, FBXO32, FOXN2, FOXO4, FRY, GABARAP, GART, GATM, GGCT, GINS1, GJB2, GLDC, GLRX, GNA13, GNAS, GNB4, GNPTAB, GNS, GOLT1B, GOT1, GRB2, GRTP1, GSE1, GSTA4, GTF2IRD1, H2BC17, HAPLN1, HDAC1, HDAC10, HDAC3, HDDC2, HDGF, HES1, HEXB, HIF1A, HIPK2, HMGA1, HMMR, HMOX1, HNMT, HNRNPD, HOXA10, HPS4, HPSE, HSF2, HSP90B1, HSPB1, HSPD1, HSPG2, ICMT, ID2, IFI6, IFIH1, IFIT3, IFITM2, IFNGR1, IKBKE, IKZF4, IL16, IMMT, IQCE, IRAK1, IRF9, ISCU, ISG15, ITGA2, JUND, JUP, KAT2B, KCTD12, KDM3B, KIF14, KIF22, KIF4A, KIF5A, KIFAP3, KMT2A, KNL1, LAMC1, LAMTOR5, LBR, LCAT, LGALSL, LIFR, LIMK2, LITAF, LMNB1, LMO4, LPAR4, LRIF1, LRPPRC, LRRC37A2, LTA4H, LTBP3, LUM, LY6E, MAFF, MAGED1, MAL, MAN2B1, MAP2, MAP2K3, MAP4K5, MAPK14, MAPK1IP1L, MAPK8, MAPK8IP3, MAPRE1, MATN2, MCM3, MED1, MERTK, MET, MFAP3, MFGE8, MFN2, MGLL, MIB2, MKI67, MRPL13, MRPL38, MSRB1, MTCH1, MTHFD2, MTM1, MTMR6, MTUS1, MTX2, MYO6, N4BP2, NAA30, NAGA, NAMPT, NARS1, NAV3, NBL1, NCAM1, NCBP2, NDC1, NDUFS3, NDUFS4, NFIX, NHERF2, NKX2-3, NOCT, NOP58, NR4A1, NR4A3, NRIP1, NTN1, NUDT2, NUDT3, NUP133, NUP155, NUP85, NUSAP1, NXF1, OBI1, ODC1, OGFR, OLA1, OPCML, OSGIN1, PAAF1, PAK5, PALM, PAQR3, PARP12, PCDHB5, PDCD6IP, PDS5B, PEA15, PEX1, PEX13, PEX6, PFKP, PFN1, PGK1, PGRMC2, PGS1, PHGDH, PICALM, PIGT, PIK3R1, PLAT, PLK3, PLPP1, PLPP3, PLSCR1, POLA1, POLE3, POLK, POMT1, PPA1, PPM1K, PPP1R9B, PPP2R5C, PRDX5, PRKCA, PRMT7, PRRT3, PRSS35, PSMA7, PSMC3, PSMC4, PSMD2, PSME4, PSMG1, RAB13, RAB5A, RAB5IF, RAB6B, RABIF, RAC3, RAD18, RAD50, RAF1, RALBP1, RALGAPA2, RANBP1, RANGAP1, RAP2A, RAPGEF4, RARRES2, RARS1, RBBP7, RBM45, RCC2, RCL1, RECK, RELL1, REV3L, RFC2, RFC4, RGMB, RICTOR, RIPK4, RIT1, RNASET2, RNF146, ROGDI, RPL18, RPL41, RPL6, RPL7, RPL8, RPS10, RPS6, RPS6KA5, RUNX2, S100A10, S100A16, S1PR2, SACK1H, SAMD4A, SC5D, SCAMP1, SCUBE3, SDCBP, SEC23B, SEH1L, SELENOP, SEMA4F, SERTAD1, SESN1, SFRP2, SH3BGRL3, SH3GLB2, SKA1, SLC19A2, SLC26A4, SLC2A3, SLC35B4, SLC38A10, SLC44A2, SLC5A3, SLC67A2, SLC7A11, SLCO5A1, SMAD1, SMAD3, SMARCA1, SMARCB1, SMARCC2, SMARCE1, SMPDL3A, SMTN, SNX17, SNX21, SOD2, SORL1, SOS2, SOX21, SPCS3, SPEF2, SPIRE1, SPPL2A, SPSB1, SRC, SRGN, SRRM1, ST6GAL1, STK16, STK38L, STYXL1, SUMO1, SUZ12, SYNM, TACO1, TAF9B, TANC2, TAX1BP3, TBL3, TBPL1, TCF3, TCTN2, TECPR2, TENT4A, TFDP1, TFPT, TGDS, TGIF1, THOC5, TIA1, TIAM1, TIMELESS, TIMM17A, TIMP3, TK1, TKT, TLE5, TLR6, TMED3, TMEM100, TMEM109, TMEM42, TMSB10, TNC, TNFAIP3, TNRC6A, TOMM70, TONSL, TP53INP2, TPD52, TRERF1, TRIM25, TRIM27, TRIM3, TRIP12, TSPYL1, TTBK2, TUBB, TXNRD1, TYMP, TYMS, UBA52, UBALD1, UBE2C, UBE2H, UBE2V1, UBE3A, UBL7, UCK2, UGGT2, UNG, UPF1, UQCRC2, USP1, USP3, USP34, USPL1, VAPA, VAT1, VEGFB, WDR18, WNK1, WTAP, XPC, XPNPEP1, YJU2, YWHAE, YWHAG, YWHAH, ZBTB14, ZC3HAV1, ZFP3, ZKSCAN5, ZNF248, ZNF267, ZNF3, ZNF362, ZNF652, ZNF736

Column: NIHMS882515-supplement-Supp_Table_4.xlsx-GSEA_Genesets_Analyzed-NDUFB8
Caption: to annotate differentially enriched biological pathways (Fig. 2b, c, Extended Data Fig. 4, and **Supplementary Table 4a–f**)
Genes (545): ABCA2, ABCA8, ABCC4, ABHD2, ABR, ACACB, ACADS, ACOT7, ACTN4, ACVR1, ADAMTS15, ADAMTS3, ADCY3, ADCY8, ADK, AEN, AFF1, AHI1, AKR1A1, ALDH2, AMACR, AMD1, AMDHD2, AMIGO1, AMPH, ANG, ANGPTL7, ANKRD12, ANKRD37, ANKRD46, AP1S2, AP4B1, APOBEC3B, APPL1, ARHGAP26, ARHGEF6, ARID1A, ARID5A, ARL4A, ARPP19, ASAH1, ASF1B, ATF7IP, ATG4D, ATP5MG, ATP6AP1, ATXN7, AURKB, B3GNT2, BAX, BCAT1, BCKDHB, BCLAF3, BIN1, BMAL2, BMPR1A, BRAF, BTG2, BUB1, CA13, CA8, CACNB2, CALM1, CAMKK2, CAMTA1, CAPN2, CASP2, CASP7, CASTOR1, CAT, CCND1, CCNL1, CCS, CCT7, CCT8, CDC123, CDC42, CDIPT, CDK2, CDK5RAP2, CEBPD, CEP152, CEP55, CFLAR, CHD2, CHMP1B, CHPT1, CILK1, CKS2, CLPB, CMPK2, CNTN1, COG1, COG3, COG7, COL2A1, COL6A2, COL9A3, CPTP, CREBL2, CRIM1, CRIP1, CSPG4, CSRP2, CTSA, CUL4A, CXCL16, DAB2, DAB2IP, DAP3, DARS2, DAXX, DCAF7, DCBLD2, DCTD, DDIT4, DDX21, DDX54, DDX56, DEPTOR, DGKZ, DIP2C, DIPK1A, DIS3L, DKK3, DNAAF2, DNAJB1, DNAJC1, DNAJC12, DNASE1L1, DNM2, DPH1, DSCC1, DSG2, DUSP22, E2F8, EED, EEF1E1, EFNA1, EIF2AK2, ELFN2, ELL2, EPDR1, EPHA2, EPHB4, EPM2AIP1, EPS8, ERC1, ERCC2, ERCC6, ERLIN2, ESF1, ETHE1, F11R, FABP5, FANCA, FARP1, FBXO45, FEM1B, FERMT1, FGD4, FGD6, FIGNL1, FIRRM, FJX1, FKBP1A, FOSL2, FRK, FUCA1, G6PC3, GABBR1, GAL3ST1, GALK2, GEMIN6, GEMIN8, GGA1, GJA1, GLO1, GNB1, GPI, GPR137B, GRID2, GRINA, GSTCD, GSTM4, H2AC11, H2BC21, HACD1, HAS2, HEATR1, HEBP1, HERC4, HES6, HID1, HMG20A, HMGB1, HOMER3, HPS4, HTT, ID1, ID4, IDH3G, IFIH1, IFITM1, IFITM2, IFNGR2, INO80E, IRAK2, ISG15, ISG20, ITGB1, ITM2C, ITSN1, JAG2, JMJD6, JUN, KALRN, KAT2A, KCTD18, KCTD20, KDM3A, KDSR, KHDRBS1, KIAA0930, KIF18A, KIF23, KIF3B, KIF5B, KIFBP, KLF12, KLHL24, KMT5A, KPNA2, KPNB1, KRR1, L3MBTL1, LAMA3, LANCL1, LAPTM4A, LBH, LBR, LDHB, LDLRAD4, LGALS1, LMBR1, LMNA, LMO4, LRP10, LRRC59, LRRFIP1, LSM1, LSM10, LYPD6, MAP3K2, MAPK11, MAPK8IP1, MAPKAPK2, MARCKSL1, MBOAT1, MECOM, MED24, MEIS2, MET, METTL14, MFAP2, MFGE8, MFN2, MFSD6, MGAT5, MGLL, MGST1, MGST3, MICAL1, MICB, MIOS, MLH1, MPPED2, MPZL2, MRPL11, MRPL54, MRPS12, MRPS17, MSRB1, MT1X, MTM1, MTX1, MYB, MYLK, MYOM1, NAAA, NANP, NCAPH2, NCOA2, NCOA3, NDC1, NDEL1, NDRG4, NDUFAF7, NDUFB7, NEGR1, NELFA, NEMP1, NF1, NIPAL3, NKX6-1, NLGN1, NMRK1, NOP2, NOTCH2, NPAS2, NPM1, NQO1, NR0B1, NR6A1, NRIP3, NUP93, OAZ1, OGFOD3, OPN3, OSER1, OTUB1, PA2G4, PAFAH1B3, PAK2, PAM, PAWR, PDLIM4, PDLIM7, PDZRN3, PER3, PEX6, PFN2, PGLS, PGM3, PHB2, PHTF2, PI4KA, PICK1, PIGS, PIK3C2A, PIK3R2, PIP4K2C, PKN3, PLD3, PLK1, PLLP, PLOD1, PLOD3, PLP2, PLPBP, PLS1, PMAIP1, PMPCB, PNCK, POLD1, POLR1E, POLR2M, PPARA, PPFIBP2, PPIE, PPP1R9A, PPP2R5C, PPP4R2, PRADC1, PRC1, PRDX2, PRDX6, PRKAG2, PRKDC, PRMT2IP, PRPF6, PSAT1, PSENEN, PSMA7, PSMC6, PSMD14, PSMD5, PTCH1, PTP4A3, PXN, PYROXD2, RAB11A, RAB31, RAB35, RAB3IL1, RAB5B, RAB6B, RAD51, RAD51C, RAD51D, RAF1, RALB, RAP1A, RARB, RASA1, RASGRP3, RBBP6, RBBP8, RBMS2, RCAN1, RCN2, REEP5, RELA, RFC2, RFC4, RHBDL3, RHOB, RIPK2, RNF34, RNF5, RPL10A, RPL18A, RPL23, RPL27, RPL34, RPL36A, RPP25L, RPRD1A, RPS4X, RPS8, RRP15, RSF1, RTKN2, RUNX2, RWDD1, S100B, SAMD13, SAP18, SASS6, SCAMP3, SCOC, SCRG1, SCUBE1, SDF2L1, SEC16A, SEC61A2, SEC61B, SELENOP, SEMA3C, SEMA4C, SEPHS1, SERINC3, SERINC5, SERPINB8, SF3A1, SGK1, SGK3, SGMS1, SH3GL1, SH3GLB2, SHMT1, SIAH2, SIK1, SLC16A1, SLC16A10, SLC33A1, SLC39A8, SLC44A1, SLC6A6, SLC7A5, SLIT1, SMARCA5, SMARCB1, SMOC2, SNX13, SOCS2, SOD2, SORL1, SP100, SPEF2, SRM, SRPRB, SRSF10, SRSF12, SS18, ST6GAL1, STEAP1, STIL, STK17A, STK4, STOM, STT3A, STUB1, TAF1, TAS2R14, TBC1D13, TBC1D8, TBCA, TCFL5, TCP1, TEAD1, TEAD4, TECR, TELO2, TFRC, TGFB2, THOC1, THY1, TIMELESS, TMEFF2, TMEM9B, TNFAIP1, TNFAIP3, TOPBP1, TPP2, TPT1, TPX2, TRA2B, TRIM32, TSC2, TUBA1A, TUBB2A, TUBB2B, TUBB6, TWF1, U2SURP, UBB, UBE2C, UBE2I, UBE2V1, UBR5, UFD1, UGCG, UGGT2, UPF3A, UQCR10, UQCRC1, USP1, USP36, VPS45, VTA1, WDR11, XK, YBX3, YES1, YKT6, YPEL3, ZBTB35, ZNF277, ZNF280D, ZNF286A, ZNF510, ZNF593, ZNF711, ZNF878

Column: NIHMS882515-supplement-Supp_Table_4.xlsx-GSEA_Genesets_Analyzed-DIABLO
Caption: to annotate differentially enriched biological pathways (Fig. 2b, c, Extended Data Fig. 4, and **Supplementary Table 4a–f**)
Genes (545): AASDH, ABCC5, ABHD11, ACACA, ACADVL, ADAM19, ADGRA3, ADM, ADRM1, AFF4, AFTPH, ALG5, AMIGO1, AMIGO3, ANXA1, AP3B1, APBB2, APEH, ARHGAP5, ARID4A, ARL6IP1, ARMCX3, ARPC1B, ARVCF, ASF1A, ASXL2, ATF3, ATG4C, ATG5, ATP13A3, ATP2A1, ATP5MJ, ATP6V0A1, ATP6V0B, ATP6V1C1, ATP8B1, B2M, BABAM2, BAD, BAK1, BAX, BAZ2A, BCL10, BCL2L1, BCR, BET1, BIRC3, BLOC1S2, BMP2, BOK, BRSK2, BSG, BST2, BTG2, BTN3A3, BUB1B, C12orf75, CA11, CACNB3, CARD10, CBFB, CBLB, CBS, CCAR2, CCN2, CCT2, CD302, CD55, CDC25B, CDC45, CDC50A, CDC6, CDCA7L, CDK10, CDK11A, CDK13, CDK2AP1, CDK4, CDK9, CDKN3, CEBPG, CENPE, CENPW, CETN2, CFL1, CHAD, CHPT1, CIAO1, CIB1, CIT, CITED2, CLASP2, CLNS1A, CNIH1, CNNM3, CNOT8, COG2, COL12A1, COPZ2, COQ7, COQ8A, COXFA4, CPM, CPOX, CRYAB, CSE1L, CTDSPL, CTH, CTRL, CUL4A, CUL5, CXXC5, CYB5A, CYBB, CYCS, DBF4, DBR1, DDAH1, DDAH2, DDIT3, DDX17, DDX3X, DDX56, DENND2B, DEPDC1B, DHCR7, DHFR, DHX38, DIS3, DLGAP5, DNAJC22, DOK1, DRAP1, DUSP9, E2F1, EBNA1BP2, EEF1B2, EFNB1, EHBP1L1, EHMT1, EIF2S2, ELAC2, ELOVL6, EML4, EMP2, ERCC6, ERO1B, ESRP1, ETV1, EXOC6, EZH2, FADD, FAM171A1, FAM181B, FAM78A, FGF13, FH, FKBP11, FKBP1A, FKBP2, FKBP4, FKBP5, FOSL2, FOXK2, FUBP1, FUT4, FXN, FYB1, FZD2, GADD45B, GALNT1, GAPDH, GCLC, GCN1, GDF9, GET1, GGCX, GLIS3, GLRX, GOLGA2, GOLGA4, GPC1, GPN3, GPR108, GPR19, GRN, GSDME, GSK3B, GUCD1, H2BC9, H3C1, H3C10, H4C3, HARS1, HBEGF, HDAC2, HEATR6, HHAT, HLA-C, HMGB1, HPS1, HSP90AA1, HSPA2, HSPA5, ID2, IFIT2, IFT43, IGFBP4, IGFBP7, IL10RB, IQGAP1, ISG20, ITFG2, ITGA4, ITGB5, ITPK1, JTB, JUND, KIF1B, KIN, KLC1, KNOP1, KPNA6, KPNB1, KRAS, KRT10, LAMA1, LARP1, LASP1, LEPROT, LGALS3, LIMA1, LIMS1, LIN7C, LIPT1, LITAF, LIX1L, LMNB1, LMO4, LPCAT1, LPL, LRP11, LRRC23, LTBP4, LUC7L3, LYAR, LYG1, LYPLA1, MAD2L2, MAP1A, MAP1LC3B, MAP3K1, MAPK12, MAVS, MAX, MBTPS1, MCFD2, MCM10, MDC1, METRN, METTL13, MFSD1, MKNK1, MOB1B, MPI, MPPED2, MRPS12, MRPS31, MS4A3, MSX1, MT1X, MTAP, MTMR6, MTPAP, MTTP, MXD1, MXD4, MYCBP, MYL6, NAA35, NADK, NAGLU, NAP1L3, NAV3, NCBP2, NCOA6, NDUFA5, NDUFAB1, NDUFB3, NDUFS1, NDUFS3, NDUFS8, NECAP2, NEK7, NEO1, NF2, NFKB2, NME1, NOP56, NR1D2, NR2C2, NSD1, NT5DC1, NUP214, NUPR1, OAZ2, OSBPL1A, P4HB, PA2G4, PAFAH2, PAK3, PBRM1, PCLAF, PCLO, PDCD4, PDHB, PER3, PES1, PEX3, PFN2, PHB2, PHKA2, PHKB, PHLDA2, PHTF2, PICK1, PIGO, PIP5K1A, PIR, PITPNA, PLA2G4A, PLBD1, PLCL1, PLEKHA2, PLK3, PLOD1, PLOD3, PLPP3, PLXNC1, POLD1, POLD2, POLR1B, PPIF, PPM1H, PPOX, PPP1R10, PPP1R15A, PPP6R3, PRDM2, PRDX6, PREX1, PRICKLE1, PRICKLE3, PRKAG1, PRKAR2B, PRMT5, PRNP, PROM1, PSMB6, PSMB9, PSMC1, PSMC6, PTGES3, PTP4A3, PTPN13, PTPRCAP, PUDP, QKI, QPRT, RAB11A, RAB14, RAB4B, RAB5A, RACK1, RAD21, RAD9A, RAF1, RAP1GDS1, RAP2A, RASAL2, RASSF4, RBM25, RCAN2, RELA, RFX5, RFX7, RHBDF1, RHOBTB1, RHOBTB3, RHOT1, RHOU, RIPOR1, RIPOR2, RMI1, RND3, RNF138, ROCK2, RPL10A, RPL13A, RPL19, RPL3, RPL8, RPLP0, RPP30, RPS11, RPS18, RRM1, RTKN, RUNX1, RUNX2, S100A10, SAP30, SCAF11, SCAMP2, SCLY, SCNN1D, SCP2, SEC24A, SECISBP2L, SEMA3A, SEMA3E, SERINC5, SERPINE2, SFRP2, SFXN3, SGK2, SGMS1, SH3KBP1, SHOC2, SIAH1, SLBP, SLC11A2, SLC12A4, SLC13A3, SLC16A1, SLC16A3, SLC1A4, SLC22A5, SLC2A1, SLC2A6, SLC40A1, SLC44A1, SLC9A8, SLIT2, SMAD9, SMARCA5, SMC1A, SORL1, SPAST, SPC25, SPOP, SPRY2, SPRY4, SPSB3, SPTLC2, SRM, SRRM1, SRRM2, SRSF3, SSH2, SSR1, ST3GAL2, ST6GALNAC4, ST7, STAG1, STAT3, STIM1, STK11, STXBP3, SUCO, TAB3, TACC1, TAGLN, TAPBP, TATDN1, TERF2IP, TFAP2A, TFDP1, TGFA, TGFBR2, THAP11, TIA1, TIMM50, TIMP2, TIMP3, TMEM132B, TMEM47, TMEM64, TMEM97, TNC, TNFAIP1, TNFAIP3, TNFAIP8, TNFRSF1A, TNRC18, TOP2A, TOPBP1, TPI1, TPST2, TRAF4, TRAF7, TRAIP, TRERF1, TRIL, TRMT1, TSG101, TSN, TTC27, TUBA1A, TUBB2A, TUBGCP6, TYMS, UBA52, UBAP2L, UBE2B, UBQLN4, UBXN4, UST, VANGL2, VDAC1, WARS1, WASF1, WDFY1, WDHD1, WDR4, WDR73, WDR77, WIPF1, XPO1, XPO5, YAF2, YBX3, YWHAB, YWHAH, YWHAQ, ZBED3, ZCCHC10, ZMYND11, ZNF14, ZNF287, ZNF44, ZNF574, ZNF623, ZXDB, ZYX

Column: NIHMS882515-supplement-Supp_Table_4.xlsx-GSEA_Genesets_Analyzed-CRAT
Caption: to annotate differentially enriched biological pathways (Fig. 2b, c, Extended Data Fig. 4, and **Supplementary Table 4a–f**)
Genes (547): ABCA3, ACADVL, ACOX1, ADAM17, ADM, AGPS, AHR, AK1, AKAP12, AKIRIN2, ALG6, ALKBH1, AMFR, AMIGO1, AMPD3, ANKH, ANKRD46, ANKRD9, ANO6, ANP32E, ANXA5, AP2S1, APOBEC3B, ARHGAP11A, ARHGDIA, ARHGEF11, ARID3A, ARIH1, ARIH2, ARL2BP, ARMCX6, ARRB1, ASPM, ATF2, ATF7IP, ATG4B, ATP5F1A, ATP8B1, ATR, AUH, BAALC, BAHCC1, BAK1, BBS4, BBS9, BCL2, BEX5, BIRC5, BLOC1S3, BMP6, BNIP3L, BRAP, BRD3, BRIP1, BST2, BTG1, BTG3, BUB1B, C1R, CA12, CACNB4, CALD1, CALM2, CALU, CAPG, CASP9, CCNB2, CCNC, CCNE1, CCNG1, CCNL1, CCT3, CD55, CD59, CDC25C, CDC37, CDC7, CDK11B, CDK17, CDK5, CDKN1A, CDKN2A, CEBPB, CEP57L1, CERS2, CFLAR, CHRAC1, CIBAR1, CLCN7, CMTR2, COA1, COG7, COPB2, COX5A, CPAP, CPM, CSNK1D, CUL1, CXCL16, CXXC1, CYBC1, CYTH1, DARS1, DCHS1, DCP2, DCTN4, DDA1, DDB2, DDX19A, DDX21, DDX25, DDX27, DDX49, DENND1B, DHODH, DHX9, DIS3L, DLG5, DMPK, DNAJB2, DNAJB9, DPF1, DPH3, DR1, DRC8, DROSHA, DSC2, DSEL, DTX3, DUSP15, DUSP2, DUSP9, DYRK1A, DYRK2, E2F6, EDF1, EEF1AKMT3, EEF1D, EEF1E1, ELL2, EML1, ENDOG, ENTPD5, EPHX2, EPRS1, ERAP1, ERC1, ERP29, ESPL1, ESYT2, ETS1, EXOC3, EZH2, FADD, FAH, FAM149A, FAM227B, FAR1, FARP2, FARSA, FBXO42, FDXR, FERMT2, FGF7, FLCN, FN1, FNDC4, FOXJ2, FOXN3, FRAT2, FRMD3, FRRS1, FSCN1, G6PD, GAL, GAN, GAS6, GATAD2A, GBP2, GCLC, GCLM, GCSH, GEM, GEMIN2, GEMIN6, GLB1L2, GMFB, GNA11, GOLIM4, GOLT1B, GPD1, GPR135, GSAP, GYG2, H1-10, H3C4, HAUS4, HDAC10, HDLBP, HELLS, HERC5, HES6, HIGD2A, HIVEP2, HLTF, HMGA1, HMOX2, HNRNPAB, HOMER3, HP1BP3, HPF1, HSP90B1, HSPA14, HSPB1, ICA1, ICE2, IFNGR1, IGFBP7, IL10RB, IL1RAP, IMPA2, ING4, IP6K2, IRF2BPL, ISG15, ISG20, ITGA7, ITPR3, ITPRID2, JUNB, KCNK5, KCTD10, KCTD7, KIF11, KIF20A, KIF2A, KLC1, KLF9, KLHL15, KPNA1, LAMP1, LAMP2, LDAH, LGALS8, LGR5, LHFPL2, LITAF, LOXL2, LPGAT1, LPIN2, LPL, LRCH3, LRP1, LRP3, LRRC28, LSM3, LY6E, LYRM1, MACROH2A1, MAFG, MAN1B1, MAP7D1, MAPK10, MAPK14, MAPK9, MAPKAPK2, MATCAP2, MBNL1, MCL1, MCM2, MCM5, MCM6, MCM7, MED13L, MEN1, METTL13, MGP, MINAR1, MIOS, MKKS, MMUT, MNT, MOB1A, MRPL12, MRPL23, MRPL34, MRPL44, MRPS12, MT3, MTMR12, MYBBP1A, MYH10, MYO5A, MYO6, MYPOP, NAA50, NCOA6, NCOR2, NDN, NDUFS2, NECTIN3, NES, NET1, NF1, NFATC2, NFIX, NHERF1, NIF3L1, NKX3-1, NOLC1, NONO, NPAS2, NPC2, NPLOC4, NQO1, NSUN2, NTN1, NUCKS1, NUF2, NUP153, NUP210, NUP50, NUP58, OSBPL8, PA2G4, PABPN1, PAICS, PAX8, PCBP2, PCNA, PDE8A, PDK1, PDZD8, PER3, PEX1, PGAM1, PGK1, PGM1, PHF3, PHKA1, PHLDA1, PHLDA2, PHYH, PIAS1, PIAS3, PIGB, PIP4K2A, PKIA, PKP2, PLA2G3, PLAT, PLAUR, PLCG1, PLEKHB2, PLK1, PLP2, PLPP6, PLPP7, POLE, POSTN, PPIF, PPM1A, PPM1L, PPP2R1A, PRCC, PRDX4, PRELID1, PRIM1, PRKCI, PRMT5, PSMA3, PSMA4, PSMC5, PSMF1, PTPRCAP, QTMAN, RAB3A, RABGGTB, RAD54L, RAI14, RAPGEF1, RASSF1, RBBP5, RBKS, RCAN1, RDH11, RFC3, RHBDL3, RHOT2, RIC8B, RING1, RMI2, RNASEH2A, RND3, RNF125, RNF14, RNF141, RNFT1, RP9, RPE, RPL22, RPL35A, RPLP1, RPS6KC1, RREB1, RUNX1, RUSC1, RXRA, S100A13, S100A4, SATB1, SATB2, SBDS, SBNO2, SC5D, SCAF8, SDC1, SDC4, SDHD, SEC61A2, SEL1L3, SEMA4F, SENP7, SEPHS1, SERBP1, SFRP1, SGK3, SGO1, SH3BP1, SHROOM3, SIK1, SLC12A2, SLC16A1, SLC16A14, SLC16A3, SLC19A1, SLC1A5, SLC25A1, SLC25A10, SLC27A2, SLC27A3, SLC30A5, SLC33A1, SLC35B2, SLC35F2, SLC37A3, SLC68A1, SLF2, SMARCA2, SMARCA5, SMARCD3, SMG1, SMG6, SNF8, SNX18, SOD1, SOD2, SPTAN1, SS18, SSH3, ST13, ST18, ST6GAL1, STAM2, STBD1, STK10, STK16, STOX1, STS, STX12, STXBP6, SUPT6H, SVBP, TADA3, TAF1B, TAF5, TAF9, TCEAL3, TCF3, TFAP4, TFRC, TGIF2, TIAL1, TIMELESS, TIMM8A, TIMM8B, TIMP1, TJP1, TMEM158, TMEM258, TMEM45A, TMEM59, TMEM67, TMT1A, TNFAIP3, TNFSF9, TNKS, TNS3, TOMM22, TOP2A, TP53, TP53I11, TPMT, TPRKB, TRAF6, TRAP1, TRIB1, TRMT11, TRPC4AP, TSPAN3, TUBA1B, TUBB2B, TUBGCP5, TXNDC11, TXNIP, TYMS, UBA1, UBA52, UBE2I, UBE2Q2, ULK1, UQCRC2, USP47, USP7, VASH1, VPS41, WASHC3, WIPF1, XPA, XPO4, XRCC4, YOD1, YWHAZ, ZC3HC1, ZCCHC24, ZEB1, ZHX2, ZMAT5, ZNF106, ZNF277, ZNF304, ZNF318, ZNF599, ZNF717, ZNF85, ZNF93, ZYG11B

Column: NIHMS882515-supplement-Supp_Table_4.xlsx-GSEA_Genesets_Analyzed-FIBP
Caption: to annotate differentially enriched biological pathways (Fig. 2b, c, Extended Data Fig. 4, and **Supplementary Table 4a–f**)
Genes (543): ACO2, ACSL3, ACTL6A, ADCK1, ADD2, ADK, ADRM1, AEBP1, AHNAK2, AKAP8, ALOX15, AMACR, ANKRD13A, ANKRD52, ANKZF1, ANXA2, ANXA4, ANXA5, AOC2, APEH, APP, ARHGEF17, ARID1A, ARID1B, ARID4A, ARL6IP1, ASAP2, ASF1A, ASNS, ATF6, ATG13, ATG4A, ATG4D, ATP5F1A, ATP5IF1, ATP5MJ, ATP7B, ATP9A, BAMBI, BBS2, BCL6, BCLAF1, BEX1, BHLHE40, BIRC5, BLM, BMI1, BMP8A, BNIP3L, BST2, BTBD2, BTBD3, BTG1, BUB1, C3orf38, C4orf33, CALD1, CALM3, CAMK2D, CARS1, CCNE1, CCNK, CD36, CD47, CD59, CDC20, CDC42, CDC42BPB, CDC42EP3, CDC45, CDCA7L, CDK14, CDK2, CDKN2B, CDR2L, CENPK, CENPN, CEP290, CHST11, CISD1, CKS1B, CKS2, CLEC2D, CLK3, CMBL, CNKSR3, COBL, COIL, COPA, COX10, COX5B, CREB3, CREBL2, CREBRF, CRIP2, CRY1, CTCF, CTNND1, CUL5, CXCR4, CYTH2, DACH1, DCBLD2, DDIT3, DDIT4, DDT, DDX1, DEDD, DEPTOR, DGKI, DHRS2, DHX34, DHX38, DIDO1, DLAT, DLG1, DLG5, DLGAP5, DMD, DNAJB12, DOCK1, DOCK9, DPF3, DPH3, DPY19L1, DSCAM, DUSP5, E2F5, E2F6, ECE2, EEF1D, EEF1E1, EHMT2, ELK3, EMILIN2, EML4, ENDOD1, ENG, EP300, EPRS1, ERCC3, ERI1, ERN1, EWSR1, FADS2, FADS3, FAF1, FAM111A, FAM53C, FARSB, FDFT1, FGD6, FGFR1, FGFRL1, FHIP2B, FHIT, FN1, FOSL1, FUBP3, FXYD5, FZR1, GADD45A, GART, GAS1, GATB, GBP2, GCAT, GCLM, GEN1, GGA1, GLMN, GLRB, GLS, GLYCTK, GMFG, GMPR, GOLGA4, GOLGA5, GOLT1B, GPAA1, GPATCH8, GPM6B, GPR176, GPSM2, GPX7, GSDMB, GSE1, GSK3B, GSPT1, GSTK1, GSTZ1, GTF2B, GTPBP10, GTPBP4, GYG1, H3-3B, H3C3, HACD3, HADHA, HBEGF, HDAC1, HIKESHI, HNRNPA1, HOOK3, HOXD9, HSPA2, HSPA8, HSPB1, HSPG2, HUWE1, ID4, IDH2, IER2, IFIT1, IFITM1, IFRD2, IGF2R, IGFBP5, IK, IKBKE, IKZF5, IMPA1, IMPDH1, INSIG1, INSR, IRF2BP2, IRF7, ISYNA1, ITCH, ITGAV, ITPR1, JMJD1C, JMJD6, JUN, KANK2, KBTBD2, KBTBD6, KCNH2, KCNQ5, KDELR3, KDSR, KIF11, KIF22, KIF5A, KLHDC10, KLHDC3, KLHL21, KPNA5, KRT10, KRT18, LAMP2, LDLR, LDLRAD3, LDOC1, LGALS3BP, LIMA1, LIMCH1, LIMD1, LIMK2, LMAN1, LMO7, LRMDA, LRRFIP1, LSM4, LUC7L2, LYRM9, MAD2L2, MAOA, MAP3K1, MAPK10, MCL1, MDM4, MEF2A, MEIS2, MERTK, MIA3, MIB1, MID1, MINK1, MIS18BP1, MMD, MMP14, MMP2, MOB4, MPDZ, MSMO1, MVD, MYH14, MYL5, MYL6B, MYO1E, N4BP1, N4BP2, NAGLU, NCAPD3, NCBP1, NCK2, NCOR2, NCS1, NEDD4, NES, NFE2L1, NFKBIA, NFX1, NHP2, NID1, NINJ1, NLGN1, NMI, NOP10, NSD3, NSDHL, NSUN2, NUDCD2, NUDT4, NUP155, NUP35, NUP93, NXT1, OGFOD1, OGG1, OSMR, OSR2, OTUB2, P2RX7, PA2G4, PACSIN2, PAFAH2, PAK2, PARD3, PARP2, PBX1, PBX3, PCDH18, PCK2, PCLO, PCOLCE, PCOLCE2, PDGFA, PDGFRA, PDP1, PEX7, PFKP, PGAP4, PIF1, PIGC, PIK3C2A, PIK3CD, PINK1, PITPNC1, PKD1, PLAUR, PLEKHO1, PLK3, PLXNA1, PMPCA, PNPLA8, POFUT3, POLE2, POM121, PPP1R15A, PPP1R16B, PPP2R1A, PPP3CB, PPP5C, PRKD2, PRPF40A, PRTG, PRUNE2, PSAT1, PSMA1, PSMB8, PSMC2, PSMC4, PTDSS1, PTGR1, PTP4A3, PTPN12, PTPRD, PTPRZ1, PTTG1, PTTG1IP, PWWP2B, QSOX1, RAC1, RAPGEF2, RAPGEFL1, RASAL2, RBBP4, RBBP8, RBL1, RBMS1, RECK, RELA, RELB, RETSAT, RFXANK, RGMB, RHOA, RHOBTB1, RND3, RNF126, RPL23A, RPLP2, RPS11, RRAGA, RRAS2, RRP12, RRP9, RUVBL1, RUVBL2, S100A4, SAP30, SAP30BP, SCAMP5, SDC1, SDC4, SDCBP2, SDHD, SELENOS, SEMA4F, SESN2, SFPQ, SFXN1, SGCE, SGK1, SHCBP1, SHROOM4, SKIC8, SLC16A2, SLC25A36, SLC26A6, SLC27A1, SLC35B4, SLC38A12, SLC4A3, SLC61A1, SLC67A1, SLITRK1, SLK, SMAGP, SMARCA1, SMARCD3, SMARCE1, SMC2, SMG6, SMG7, SMURF2, SNX24, SORL1, SPACA6, SPR, SRGN, ST13, STAG1, STC2, STK10, STK17B, STK38, STOM, STRADB, STRBP, STRN3, STX3, STXBP1, SULT1A1, SUZ12, SYNM, TACC1, TADA3, TEAD4, TECR, TEN1, TFDP1, THRAP3, TIAM1, TIPE1, TLK1, TLN2, TMC6, TMCO6, TMEM100, TMEM143, TMEM150A, TNFAIP3, TNFRSF1A, TNFRSF21, TNFSF9, TNK2, TNRC6A, TOP2A, TOP6BL, TOR1A, TP53I3, TP73, TPD52, TPM1, TPRKB, TPST1, TRIM11, TRIM13, TRIM16, TRIM2, TRIM25, TRMT1, TSLIG2, TTC39A, TUBA1C, TULP3, TXN, TXNDC17, TYMS, UBA1, UBA7, UBE2E1, UBE2H, UBE2K, UBE2N, UBE2V1, UIMC1, UNC119, USP38, VCP, VHL, VPS13C, WDR12, WRAP73, XPO1, XRCC5, YPEL5, YWHAH, ZBTB48, ZFR, ZFYVE26, ZIC1, ZMYM1, ZMYND10, ZNF146, ZNF267, ZNF331, ZNF490, ZNF496, ZNF521

Column: NIHMS882515-supplement-Supp_Table_4.xlsx-GSEA_Genesets_Analyzed-GCAT
Caption: to annotate differentially enriched biological pathways (Fig. 2b, c, Extended Data Fig. 4, and **Supplementary Table 4a–f**)
Genes (533): AAAS, ABAT, ACACA, ACTG2, ADAMTS13, ADD3, AEBP1, AFG2B, AGO1, AHNAK, AKT1, AKT1S1, ALG1, AMOT, AMPH, ANG, ANKH, ANKLE2, ANKRD11, ANKRD6, ANLN, ANO6, ANXA4, APCDD1, APOOL, ARF4, ARF6, ARHGAP11A, ARHGAP35, ARL6IP5, ARPC3, ATG4C, ATP5F1A, ATP5ME, ATP8B1, AZI2, BBC3, BBS1, BCL2L1, BLCAP, BMAL1, BMP8B, BOK, BRSK1, BUB1B, BUB3, C11orf24, C18orf54, C1QL1, CADM1, CANT1, CASP10, CAVIN1, CBFB, CBL, CCDC47, CCDC71, CCDC92, CCN1, CCNE2, CCNF, CCS, CD55, CD81, CD82, CDC20, CDC42, CDC42EP4, CDK1, CDK3, CDKL5, CDKN1A, CDKN2AIP, CDKN2C, CDKN3, CERS6, CGRRF1, CHRNB1, CITED2, CKAP2, CKAP4, CLIC4, CLNS1A, CLTB, CNDP2, CNIH2, COBLL1, COL3A1, COPA, COPG2, CPT1A, CPT2, CSNK1E, CSTF3, CTCF, CTDSPL, CTNNA1, CUL3, CXCR4, CYCS, CYFIP2, CYP27A1, CYP27B1, DACT1, DAPK3, DCP2, DCTN4, DCTPP1, DDX18, DDX39A, DENND4C, DEPDC1, DGAT1, DGCR8, DHX29, DLC1, DLGAP5, DMC1, DNA2, DNAJA3, DNAJB6, DOCK11, DORIP1, DSC2, DST, DSTN, DTX3L, DUSP6, DYRK4, DYSF, EDA, EEIG1, EFNB3, EID1, EIF1, EIF2B2, EIF4A1, ELL2, ELOVL7, EMP3, ENPP1, ERCC2, ERCC6, ERP29, ESF1, ETNK1, EVI2A, FAM168A, FAM171A1, FAM222B, FBLN1, FBXO11, FBXO21, FBXO38, FES, FGD4, FGFR4, FIG4, FKBP1A, FLOT2, FLVCR1, FMR1, FPGT, FSCN1, FSTL1, FSTL3, FURIN, FZD8, GABARAP, GADD45G, GATD3, GCSH, GEMIN5, GEMIN7, GFM2, GGA1, GLIS2, GMNN, GNA11, GPC1, GPX3, GRB2, GRK2, H3C6, HBD, HDLBP, HELLS, HERC5, HIF1A, HIGD2A, HLA-F, HLTF, HMG20B, HMGB2, HMGN3, HNRNPF, HNRNPUL1, HOMER1, HS3ST3B1, HSP90AB1, HSP90B1, HSPA1L, HSPB1, HSPD1, ICE1, ID2, IER2, IFI30, IFITM2, IGF1R, IKBKE, IL17RB, IL27RA, ILF3, ING3, IRAK2, KATNB1, KDM6B, KIAA2013, KIF23, KIT, KRAS, LAMP1, LDHA, LDHB, LGALS3, LIMK1, LPIN1, LRRFIP1, LSM11, LUC7L3, MAN2B1, MAOA, MAP3K20, MAPK14, MAT2A, MBTD1, MCEE, MCM5, MCM7, MDK, MECOM, MED14, MED6, MED7, MET, MFHAS1, MFN1, MICALL2, MICOS13, MINPP1, MIS12, MLLT10, MLLT11, MMP11, MORC4, MPRIP, MPZL2, MRPL4, MRS2, MRTFB, MSRB2, MT2A, MTCL2, MTHFD1, MTHFD2, MVK, MX1, MYL12A, MYO1C, NAMPT, NAV2, NDUFB7, NDUFB9, NDUFS2, NFATC4, NFE2L2, NIT2, NOL8, NONO, NPM1, NQO1, NR1H2, NR4A2, NR6A1, NRAS, NRCAM, NSDHL, NSF, NT5E, NUDCD3, NUF2, NUP214, NUP37, OAZ2, OSER1, OSMR, P2RY1, P4HA2, PAFAH1B1, PAK2, PARK7, PBX1, PBX3, PCGF6, PCLAF, PCMT1, PDXK, PEA15, PEX3, PEX6, PFKM, PIF1, PIK3R1, PIMREG, PIN1, PITPNC1, PKP2, PLCG1, PLEK2, PLEKHA5, PLK1, PLSCR1, PLXNA1, PLXNA3, PLXNB1, PMAIP1, PNMA8A, POLR1B, POP7, PPA1, PPARD, PPIG, PPP1R13B, PPP1R14A, PPP2R5A, PPP3CC, PPT2, PRAME, PRKD2, PROM1, PRPF39, PRRX1, PRSS12, PRUNE2, PSMB9, PSMC4, PSMD8, PTAR1, PTBP1, PTBP2, PTGES3, PTPRD, PTTG1, RAB30, RAB35, RAB3D, RAB9A, RAF1, RANBP2, RAPGEFL1, RASA2, RASL11B, RBBP4, RBL2, RBM8A, RCC1, RCC2, RDM1, RDX, RFC5, RGS12, RGS2, RHOG, RHOT1, RHOV, RIGI, RILP, RILPL1, RMDN1, RNF126, RNF141, RNF20, RNF6, RPL11, RPL12, RPL24, RPL39L, RPL6, RPS2, RPS6KA5, RRAGA, RREB1, RSF1, RUBCN, SACK1G, SAP30, SASH1, SCAMP2, SCG5, SCN4B, SCOC, SDR39U1, SEC14L1, SEMA4D, SEMA6D, SGK1, SGK3, SHMT1, SHTN1, SIAH1, SINHCAF, SLC12A2, SLC16A4, SLC1A1, SLC1A3, SLC1A4, SLC31A2, SLC40A1, SLC45A4, SLC7A1, SLC9A1, SLU7, SMARCA5, SMARCD2, SMARCE1, SMC3, SNRPC, SNRPD1, SNX17, SOCS3, SOX2, SPAG5, SPAG9, SPARC, SPATA24, SPNS2, SPTY2D1, SQSTM1, SREBF1, SRF, SRP14, SRRM2, SS18L1, SSBP2, SSX2IP, STAT1, STEAP3, STIM1, STK32B, STRN4, STXBP3, SYNGR2, TACC1, TAGLN, TAPBP, TARS1, TBC1D10B, TCEAL9, TCF7L2, TCOF1, TELO2, TENM2, TERF2IP, TGFB1I1, TGIF1, THOC7, TIMM9, TJP1, TK1, TLE3, TMBIM4, TMED2, TMED4, TMEM143, TMEM263, TNFAIP8, TOPBP1, TP53, TPMT, TPST2, TRA2B, TRAF2, TRAF6, TRAP1, TRIB1, TRMT1L, TSEN2, TSPAN17, TSPAN4, TSPYL4, TST, TWSG1, TXNDC15, TXNRD2, TXNRD3, TYMP, UBC, UBE2A, UBE2K, UBE2L6, UBE2V2, UCHL1, UCN, USP1, USP11, VAPA, VCP, VLDLR, WBP2, WDR26, WDR33, WDR4, WIPI2, WNK1, WSB2, WWTR1, XPO4, XRCC1, YBX3, ZBTB18, ZBTB43, ZFP36L1, ZNF160, ZNF165, ZNF202, ZNF22, ZNF358, ZNF398, ZNF432, ZNF556, ZNF74, ZSWIM7

Column: NIHMS882515-supplement-Supp_Table_4.xlsx-GSEA_Genesets_Analyzed-CRYZL1
Caption: to annotate differentially enriched biological pathways (Fig. 2b, c, Extended Data Fig. 4, and **Supplementary Table 4a–f**)
Genes (522): ABCC1, ABCD4, ABI2, ABRACL, ABTB2, ACAA1, ACACA, ACADM, ACBD3, ACLY, ACOT2, ACOT9, ADISSP, ADPRM, ADSL, ADSS2, AEBP1, AEBP2, AFF4, AHI1, AHNAK2, AIFM2, AIMP1, AK7, AKAP9, AKT1, AKT1S1, ALDH2, ALG8, AMPD2, ANG, ANGPTL4, ANKS1A, ANP32E, AP4B1, AP4M1, APBA2, ARCN1, ARHGEF3, ARL3, ARSG, ASB8, ATG4B, ATP2C1, ATP5F1B, ATP5ME, ATP5PO, ATP8B1, ATR, BACE1, BBS4, BBX, BCAR1, BCL7A, BEX2, BEX4, BEX5, BIRC5, BPTF, BRCA2, BRD2, BRD4, BRIP1, BTRC, C14orf93, C1QL1, C2CD5, CA9, CADPS2, CAND2, CAPG, CBX5, CCDC28B, CCDC57, CCDC88A, CCL18, CCT5, CD55, CD70, CDCA3, CDCA7, CDH11, CDK11A, CDK6, CDKN2B, CDKN2D, CEBPD, CEBPG, CEBPZ, CENPM, CEP68, CERS4, CFLAR, CHAF1A, CHFR, CITED1, CMPK2, CNN2, CNNM2, CNPPD1, CNTLN, COBL, COG3, COPB1, COPS8, CPT1A, CRABP2, CREM, CRIP2, CRTAP, CSRNP2, CSTB, CTBP2, CTCF, CUL2, CUL4A, CUX1, CYB561, CYB5B, CYFIP1, CYLD, CYTH3, DALRD3, DDR2, DDX18, DDX39A, DDX46, DDX50, DEK, DENND3, DGAT2, DMD, DUS1L, EEIG2, EFNA1, EIF2AK3, EIF2B4, ELAC2, EP300, EPB41L5, ERCC3, EXPH5, EXT1, EZH2, EZR, FADD, FGFR1, FHL1, FIGNL1, FKBP14, FKBP9, FNBP1, FNBP4, FREM2, FRMD4A, FRYL, FSCN1, FYN, GAS2L3, GCLC, GCNT2, GEMIN4, GINS3, GINS4, GLDC, GLRX, GLRX2, GMCL1, GNB4, GNG2, GNPAT, GPBP1L1, GPRIN1, GRIK3, GRINA, GRK5, GRSF1, GSN, GTF2F1, GTF3C1, GULP1, H1-4, H3C11, HACL1, HAGH, HAUS5, HDAC11, HDLBP, HES1, HIBCH, HID1, HIP1, HIVEP2, HM13, HMGB1, HMGB2, HNRNPA2B1, HOXA11, HPRT1, HSP90B1, HSPA1B, HSPB1, IFIH1, IFIT1, IKBKB, IL17D, IL6R, ING3, IRAK4, IRF2, IRF7, IRS1, ISOC1, ITGA6, JAG1, JMJD1C, JUNB, KARS1, KAT2B, KCNQ5, KHK, KIF11, KIF20A, KLF4, LAMA2, LGALS3BP, LGMN, LIMK1, LIN37, LNPEP, LOXL2, LPGAT1, LRRN3, MAD1L1, MAFF, MAP1S, MAP4, MAPK13, MAPK8IP1, MAPKAPK2, MAPRE1, MARCKS, MAT2A, MCTP1, MCUR1, MEF2A, MEPCE, MESP1, MGST3, MIB2, MID1, MINDY3, MOB4, MRPL28, MRPL36, MSH6, MSRA, MSX1, MTCH1, MTCL1, MTF2, MTG1, MYC, NAA16, NABP1, NAGA, NBL1, NCAPG2, NCK2, NCKAP1, NCKAP5, NDRG1, NDUFAB1, NDUFAF8, NDUFS1, NEDD9, NFE2L3, NFIB, NHERF2, NIBAN1, NINJ1, NKX2-3, NOTCH2, NPC1, NQO1, NR4A3, NUB1, NUDT3, NUP153, NUP37, NUP42, OCLN, OGFR, ORC2, OSBPL5, OTUD1, OTUD7B, PAICS, PAN3, PARD6A, PARN, PCDH17, PCNX4, PCSK6, PDGFRA, PDPK1, PER1, PEX1, PFKM, PGK1, PHB2, PHTF1, PIAS1, PIEZO1, PIN1, PINK1, PINX1, PIP4K2C, PITPNC1, PKN3, PLAAT3, PLEKHA1, PLEKHB2, PLK2, PLK4, PLOD2, PLPP3, PLXNA3, PLXNB3, POLG, POLH, POLR1F, PPM1D, PPM1G, PPP1CB, PPP1R2, PPP1R8, PRC1, PRDX6, PREB, PRELID3B, PRKCI, PRMT2, PRNP, PROSER1, PSMB7, PSMB9, PSMC1, PSMC5, PSME3, PTBP1, PTPN13, PTPRO, PTPRZ1, PUM2, PXK, PXMP4, RAB8A, RAB8B, RACGAP1, RACK1, RALGDS, RARG, RARS1, RASAL1, RBCK1, RETSAT, RFX7, RGS12, RHOB, RHOT1, RIC8B, RNASEL, RO60, ROBO2, RPL19, RPL26, RPL28, RPS18, RPS27, RPS3, RPS3A, RPS6KA3, RRM2, RTN4, S100A6, SCARA3, SCHIP1, SCN4B, SDR39U1, SEH1L, SEPHS1, SERPINI1, SF3B4, SGK2, SGSM3, SGTA, SH3KBP1, SHROOM2, SKP2, SLC12A2, SLC12A4, SLC16A1, SLC16A3, SLC16A6, SLC1A3, SLC1A5, SLC20A1, SLC25A15, SLC29A1, SLC31A1, SLC39A6, SLC7A11, SLC7A2, SMAD5, SMARCA2, SMARCAD1, SMARCB1, SMO, SMUG1, SNRNP27, SNRPD1, SNRPD2, SNTB2, SORBS1, SORL1, SPAG5, SPINDOC, SRCAP, SRSF10, SRSF5, SSR2, STIM1, STK11, STK17A, STK36, STOM, STX16, SUCLG1, SURF1, SUV39H2, SVIL, SYNE2, TAF13, TAF2, TAOK1, TAP1, TAPBP, TARS1, TBC1D4, TBC1D9, TBL2, TEX261, TFDP1, TFPI2, TGFBR2, THOC3, TIAM1, TIMM10, TIMP3, TIPIN, TIRAP, TLE5, TLR6, TMEM64, TMF1, TMPO, TMUB2, TNFAIP1, TNFAIP8, TNFSF9, TNIP2, TPR, TRAPPC6A, TRIAP1, TRIM22, TRIM28, TRIM32, TRIM46, TRIO, TRNP1, TSGA10, TSPAN4, TUBA4A, TXNRD3, UBE2B, UBE2C, UBE2D3, UBE2M, UBR7, UBXN2B, USO1, VAMP3, VANGL2, VASP, VBP1, VDAC3, VEZT, VRK1, WAC, WBP4, YKT6, YPEL2, ZBED3, ZBTB44, ZBTB7A, ZCCHC2, ZCCHC9, ZDHHC9, ZFAND5, ZHX1, ZMYM6, ZMYND8, ZNF165, ZNF202, ZNF260, ZNF624, ZNF721, ZNF75A, ZNF77, ZNF770, ZNF841
